Paper: PMC4918936
Gene lists read by software from the paper's tables and supplementary files (Rummagene). Names were converted to human gene symbols, whatever the organism studied; row order is not kept.

Column: pone.0157601.s001.docx-0-Sample
Caption: different buffers showed that CZE (capillary zone electrophoresis, as described in Method A in **S1 File**)  Method A. Method of CZE. Method B. Method of MEKC. Figure A. Response surface plots for the interaction effects of the investigated variables and the measured I value.(A) X1X2 interaction at X3 = 7.5 mL, X4 = 4.0 mL, X5 = 3.0 mL (B) X1X3 interaction at X2 = 1.1 mL, X4 = 4.0 mL, X5 = 3.0 mL (C) X1X4 interaction at X2 = 1.1 mL, X3 = 7.5 mL, X5 = 3.0 mL (D) X1X5 interaction at X2 = 1.1 mL, X3 = 7.5 mL, X4 = 4.0 mL (E) X2X3 interaction at X1 = 305 mM, X4 = 4.0 mL, X5 = 3.0 mL (F) X2X4 interaction at X1 = 305 mM, X3 = 7.5 mL, X5 = 3.0 mL (G) X3X4 interaction at X1 = 305 mM, X2 = 1.1 mL, X5 = 3.0 mL (H) X3X5 interaction at X1 = 305 mM, X2 = 1.1 mL, X4 = 4.0 mL (I) X4X5 interaction at X1 = 305 mM, X2 = 1.1 mL, X3 = 7.5 mL. Table A. The calibration curve, R2 and IC50 (mg•mL-1) values of DPPH radical scavenging assay in 28 ISHI samples. Table B. Five calibration-validation sets of bootstrap Latin partition method.(DOCX)  Click here for additional data file
Genes (16): RPS18, RPS16, RPS21, RPS19, RPS15, RPS25, RPS20, RPS17, RPS24, RPS5, PSMD1, RPS13, RPS28, RPS27, RPS23, RPS26
